Paper: PMC9180847
Source: Rummagene, which extracts columns of genes from supplementary tables. Genes are given as human symbols even where the study used another organism, and not in the table's order.

Column: ijerph-19-06490.nxml--Category; ijerph-19-06490.nxml--Cases
Caption: the AC is chosen; therefore, its FLS acts as the basis, as shown in **Table 4**  Total cost of the selected CSMs for the CCSF. Source: NETL [39,40,41]U1U2C1C2C3C4C5C6CB1CB2Average
Genes (7): C2, C3, C4A, C5, C6, CNR1, CNR2
